Paper: PMC9822106 (part 81 of 178)
Source: Rummagene, which extracts columns of genes from supplementary tables. Genes are given as human symbols even where the study used another organism, and not in the table's order.

Column: pcbi.1010761.s009.xlsx-Epi_GEMs-V1880
Genes (44): CSRP2, PDK1, PNP, PRR14, TUBA1A, AP1AR, GASK1B, BCL3, MIEF1, RNF44, XBP1, STARD9, ZNF324, RRAGB, TMCC1, METTL15, NDE1, R3HDM2, CXXC1, COG5, PHF12, POMT1, SENP7, PURA, HYPK, DMAC2L, RAPGEF2, PDS5B, ASCL2, ZFAND2A, SOCS5, DHX40, ZNF628, LY6D, CENPC, ZNF248, FLCN, MIDEAS, HPGDS, KRT8, KMT2B, ARHGAP35, AFTPH, SLC7A7

Column: pcbi.1010761.s009.xlsx-Epi_GEMs-V1881
Genes (45): USP24, SSX2IP, VWA1, SPARCL1, HIP1R, PARP4, SLC25A38, MGST2, ARHGAP11B, RNF130, GNLY, EGR3, LIPT1, STX17, NEDD1, RNF38, PCED1A, TRPM7, MCRIP2, NUPR1, SP140L, BACH1, NCOA6, TESC, BCL11A, CUL4A, SYNE3, NATD1, SLC5A3, PRKRIP1, EMP1, HYCC2, MGRN1, SFSWAP, PKIB, PTAR1, IRF8, PIKFYVE, WDSUB1, RAB8B, DOP1B, PRPF3, CCDC9, PGAP1, ZNF668

Column: pcbi.1010761.s009.xlsx-Epi_GEMs-V1882
Genes (47): SP2, EPS8L1, FAM184A, MAPK14, PFKFB3, NAIP, PUS10, PDIK1L, SYTL3, LRBA, PROCA1, ZNF680, ZNF518B, HOMER1, BTG2, RMND5A, PRR14L, TMEM181, TPCN2, RNF220, RAB3GAP1, MCM5, PURB, KLHDC1, IL1RAP, ZNF318, RETREG1, KRT7, SMAGP, TCF4, SETDB2, APBA2, ZNF544, SENP7, ZNF48, STXBP3, EFNA5, PRKAG2, GABARAPL1, KRABD5, FOXP4, SETX, IFFO1, RECK, RIPK3, LOXL2, PPP1R3E

Column: pcbi.1010761.s009.xlsx-Epi_GEMs-V1883
Genes (45): ATXN1, NADSYN1, ZCWPW1, OVOL1, ZNF287, MEF2A, ZNF431, CST3, UACA, SIPA1L1, HPS3, SBF1, RFNG, FAM219B, PPP2R5E, APOBEC3G, VILL, UGGT1, POLK, SNRK, FCN1, ZNF281, FLCN, VPS53, SLC38A7, IPO8, ACOX1, SLC4A7, SNX13, ADARB1, ARHGAP19, BCL9L, FNDC3B, KBTBD7, PLAGL1, PDZD8, N4BP1, RASSF2, RPGR, MAGEH1, RSAD2, THAP6, TCTN3, PDGFRB, S1PR5

Column: pcbi.1010761.s009.xlsx-Epi_GEMs-V1884
Genes (47): NOL4L, CTDSPL2, AXIN1, JADE1, TFE3, RRN3, VCL, KIAA1958, RMDN2, FANCA, CDK10, ZNF592, KIAA0930, LEPR, PHF2, SNX30, SYNJ2BP, R3HDM2, MTA2, HGS, ULK3, BAHD1, BACE2, HMOX1, PRIMPOL, RB1, PBRM1, PLXNA3, CCRL2, KRTDAP, ATF2, POGZ, ZNF251, BTN2A1, NCOA2, PDPK1, RNGTT, LYL1, PATZ1, CCR10, PER1, GCHFR, THAP12, ISG15, DIP2B, WIPF2, MBOAT7

Column: pcbi.1010761.s009.xlsx-Epi_GEMs-V1885
Genes (42): AGTPBP1, TMEM143, CAPG, LCORL, PXK, CDKN2C, RBM34, SYNE2, PRCP, MMP2, ATXN2, ZNF821, HMGCS1, FLVCR2, DBF4, FAM13A, TET2, QRSL1, KRABD5, WDR76, DUSP6, DSC2, MRTFB, ZBTB34, VPS26B, ZNF839, EPAS1, EID2B, GSN, USP49, KRT4, SMPD1, ASGR1, SERPINB3, DCP1B, PLEKHM1, KIAA0825, KIAA0319L, USP19, SPINT2, PBX2, DNAJC16

Column: pcbi.1010761.s009.xlsx-Epi_GEMs-V1886
Genes (43): CD177, PPM1D, TRIQK, MAN2A1, SYS1, YTHDC2, HIGD1B, ZNF28, CCDC97, EXOSC6, SLC7A11, RBM34, NBL1, CSF2, BTN3A1, PERP, TBC1D20, CPNE7, STK24, THAP6, UIMC1, TAF4, TSPOAP1, SLC9A8, ABHD18, NIBAN2, CCR2, ETFDH, TXNIP, S100A14, RIC1, RGS16, RBM45, SPOPL, STEAP1, MYLK, TMEM164, CTBP1, CHN1, SH2B2, PPP1R3D, PRCP, LATS1

Column: pcbi.1010761.s009.xlsx-Epi_GEMs-V1887
Genes (45): RFFL, SLC16A3, ABCB10, FCSK, CUL4A, EPHA4, APOL3, PTHLH, PAN3, TRMO, ZNF273, TRAPPC8, FOXK2, TUG1, TOGARAM1, HGS, FAM110A, LRRC75A, NAA40, SGSM3, ZNF263, USP51, FBRSL1, FBXO44, KRT6C, GARRE1, ARHGAP25, XAB2, ETS2, CD9, UBXN2B, MYO1F, PPP1R12B, PCYT1A, TET3, GATA2, CLDND2, FBXO46, CACNB1, ZNF350, TECPR1, SOCS2, MDC1, CAV2, ZNF740

Column: pcbi.1010761.s009.xlsx-Epi_GEMs-V1888
Genes (49): GRK5, RABL2B, DEPP1, GALK2, CAPRIN2, VPS26B, STEAP2, FRMD3, GARRE1, SH3TC1, FBXO32, SNX27, TUBGCP2, USP38, EID3, SLC25A38, ATMIN, ABCA7, FOXO3, ING5, TAPT1, PRMT9, BCL2L11, TSPAN1, MYO15B, NBPF12, EHF, ZNF18, USP10, KLC1, FBXW11, ZNF514, ZNFX1, NCOA7, TOM1, GRHL1, RPL3, ARHGAP1, MARCO, ATP6V1B2, ACAD8, SNX22, RAPGEF1, AGTPBP1, ZNF407, DENND1B, ADCY4, ETV7, CXCL2

Column: pcbi.1010761.s009.xlsx-Epi_GEMs-V1889
Genes (45): CYBRD1, CLN3, RABL2B, NUP98, NRL, C2CD2L, EVI5, AQP1, KANSL3, DDI2, SNX18, SLC25A35, NUAK1, UBE2C, UBXN2A, TRAPPC10, SUPV3L1, GALK2, STK39, SYS1, DNAJC27, H1-0, ZRANB1, CCNT2, TSLIG3B, FASTKD5, FOXK2, BCL9L, BANP, MED15, PURB, ANK3, ZNF641, CLDN11, CD38, RPA4, METTL22, WDR27, SH2D3A, PTCRA, SMCO4, SOX2, KCNK5, TBC1D20, CLASP2

Column: pcbi.1010761.s009.xlsx-Epi_GEMs-V1890
Genes (44): ATG13, ZNF552, ISG20L2, PTPRS, MEX3C, PTER, SLC8B1, LIN37, CYB5D1, MIB1, ITFG2, TIFA, ECM2, NHERF2, CUL4B, RPA4, CBFA2T2, INSIG1, RESF1, RAPGEF1, ZNF92, ZNF335, PRMT9, AGR3, PHAF1, IL1B, YLPM1, XPNPEP3, TAOK1, RCOR1, DENND6A, C1S, NISCH, MAN2B2, ZFAND2A, PIK3CB, ZNF292, NUP214, FUCA1, USP4, ARAP1, RRM2, PARP4, UBA7

Column: pcbi.1010761.s009.xlsx-Epi_GEMs-V1891
Genes (45): TPRN, USP19, SLC9A9, SPRTN, SLC39A8, CCDC136, PYGO2, PIK3CB, HECTD4, USP22, TSPAN5, EID3, FMR1, ING5, PPM1A, C20orf204, SLFN13, ISLR, CD93, ZNF738, SENP5, PALMD, ARHGAP17, RASD1, SEPSECS, NID1, KDM6A, KDM5C, NUP153, TSGA10, KLHDC10, FRAT1, NOTCH2, POGZ, MPP7, ZDHHC17, CIART, TOX2, RAB11FIP4, STMN3, DBF4, IL23A, RAB24, SEC16A, INTS6L

Column: pcbi.1010761.s009.xlsx-Epi_GEMs-V1892
Genes (44): ITGB4, SETD1B, SLC35E1, CIDEB, HNRNPUL2, IL26, DDI2, CPSF2, UBASH3A, U2AF1L4, ZNF292, CEBPA, NBPF11, ZNF862, SLC11A1, ARSD, C2CD5, CDK6, SIN3B, RCOR3, PITX1, NFAT5, PSME4, PUS10, MT1H, GM2A, SLC16A4, CCDC28A, CDC20, PLA2G6, ACRBP, GPRIN3, GGT1, ACTG2, FAM217B, DNAJC13, GBA2, HDAC7, MDM2, ZNF48, XPC, TNKS, GCC1, PYGL

Column: pcbi.1010761.s009.xlsx-Epi_GEMs-V1893
Genes (43): ZNF592, CALML5, BCL2L11, ZNF211, THAP12, BLTP1, TNPO3, USP28, ZNF100, SMG7, TSC1, NNT, SRGAP2, ARL14EP, BMPR2, KLHL8, ZNF740, LAMA3, LRBA, STK38, COL18A1, ARIH1, POU2F2, TMED8, TMEM164, LEMD3, KIAA0040, MT1H, ITPRID2, TFPI2, CNPPD1, C17orf67, SLC25A38, TTLL3, PPM1F, ATXN2L, CHKB, ATP2A3, RFFL, HBA2, RNF220, RFWD3, ZNF552

Column: pcbi.1010761.s009.xlsx-Epi_GEMs-V1894
Genes (47): PRDM15, SETX, ATF2, CDKAL1, UBE2G2, RGL4, PRPF18, MTERF2, ARMCX3, CCNK, NFATC1, IL23A, NRL, AMZ1, DHFR2, OSBPL5, ZXDC, ALDH5A1, SLC2A1, CCNYL1, PLAU, EGR1, ARB2A, B3GNT2, NSMAF, RTN1, SNX22, LYRM7, SIDT1, TNFRSF21, DBT, ZBTB21, FBXO44, PPP6R2, SPRR2D, SETD1A, TMEM80, FSAF1, AP1G2, PACSIN1, DSTYK, SAMTOR, RAB27A, METTL3, ZNF274, NUP43, CRTC3

Column: pcbi.1010761.s009.xlsx-Epi_GEMs-V1895
Genes (45): KBTBD7, FAM177B, SGF29, XYLT2, HMGB2, ZNF844, AP1G1, ZBTB4, LYSMD3, F13A1, ZNHIT6, NUP107, FANCB, HELB, CYP1B1, MMD, USP9X, SH2D3A, CCR10, CMTR2, USP53, CD14, AKT2, DERL3, TMED5, UPK1B, LIPA, ATP10D, SCAF4, SPG11, DIP2B, ZRANB1, PLEKHB1, DSG3, ZNF703, PLPP5, NFIB, SPAST, THBS4, WDFY2, CNFN, NRL, ZBED2, H2AC20, ZNF747

Column: pcbi.1010761.s009.xlsx-Epi_GEMs-V1896
Genes (46): ZC3H8, ARSB, TMEM33, PRKAR2B, PIDD1, ANAPC1, RRN3, SENP3, VCPKMT, MAP1LC3B2, STMN3, CCNT1, TTC7A, CHCHD6, NPHP3, DISC1, SMCHD1, BANP, ZNF747, SCYL2, PATZ1, TSLIG2, CNOT6, ZDHHC21, DYRK1A, NSF, DCAF8, ING1, TYK2, RNF113A, IL17RB, ARL8A, COL1A2, SP3, PROCA1, KLHL18, SUN1, MAFK, TUBA1A, TNIK, ZNF117, AGAP9, ARMC5, AGFG2, SLC2A6, SENP6

Column: pcbi.1010761.s009.xlsx-Epi_GEMs-V1897
Genes (41): CCNT2, KANSL1, MLLT3, CNKSR3, HOOK3, NEK9, SEMA4A, GGA3, RASA2, MZF1, LAT2, CKLF, KCTD20, GDPD5, NSUN6, ATG2B, DUSP5, POSTN, ZFYVE16, ARHGAP27, RIC1, RNF170, F8A1, ZFAND2A, NAA30, MLYCD, E2F3, STK26, ACSF3, UNK, POGK, RALGAPB, KLHL12, PAQR6, PIGM, SLC37A3, LENG1, EXOC3, ENDOV, PGAP3, ZNF76

Column: pcbi.1010761.s009.xlsx-Epi_GEMs-V1898
Genes (45): SYP, DEPP1, PLCXD1, LPL, ARID3B, APAF1, ETV2, STYX, TRIM8, METTL8, POLG, TSC1, ZKSCAN2, RDH11, TRMT10C, SLCO3A1, FAM199X, MNT, RDH13, LMBR1L, DCN, EHBP1L1, CEP78, CDADC1, MAP7D3, ZNF512, ELAPOR1, ARHGAP18, ACAT1, NEK8, BBIP1, RGCC, STK32C, VPS52, CLASP2, NAGA, ATP1B3, GALNT7, KLF10, FAM228B, KIF13A, KLHDC7B, CREBBP, MTMR9, CDK11B

Column: pcbi.1010761.s009.xlsx-Epi_GEMs-V1899
Genes (47): PATZ1, IRF7, PYGL, VWF, RSAD1, CEP290, LIMD1, GLMN, TLK1, GSAP, CHD1L, TUBGCP4, POLR2M, NLRC5, ARRDC4, ATP1B3, TAB2, RFXAP, STX12, TNNC2, USF3, ERCC5, THBS2, PRSS22, CKB, HNRNPUL2, KLHDC10, BCLAF3, ZNF101, CCAR2, FBXO21, PEX1, BRF1, CD38, IQCN, ZNF136, BTG2, ARSG, SORL1, HEATR1, GNA13, ALDH2, EVI5, ZNF302, PDZD8, STAP1, CEACAM4

Column: pcbi.1010761.s009.xlsx-Epi_GEMs-V1900
Genes (46): PTGER2, MSMB, PHF8, ATP6V1A, ZNF559, MTF1, NPEPPS, RAB27A, THAP2, VIPR1, PIK3R1, NT5C3A, TRIM8, BRD9, WDR82, KCNE4, STK38, UACA, ANKRA2, CLEC2D, CRTC2, PLEKHG3, ARMH1, PIEZO2, KCNMA1, LRIF1, SLC16A10, RAD9A, THBS1, RRAGD, KLHL8, ZNF142, NNT, KCTD2, TOP3A, SYS1, RNASE2, SP2, PLK1, ATP8B2, CD38, SERPINF1, RPS6KC1, DGCR8, NCOA6, DCTN4

Column: pcbi.1010761.s009.xlsx-Epi_GEMs-V1901
Genes (48): AGAP2, SPG11, NRG1, STRN, STC1, BCLAF3, SYT5, ZNF480, C2CD2L, TAF8, KDM3B, SDR16C5, ANKRD27, HEG1, PNPLA8, ZC3H10, LY86, RALGDS, MTERF2, GMCL1, ZNF684, TRIB1, MON1B, ZNF316, POMC, TNF, RBM10, TRAF3, SIPA1L1, NOTCH2, BTN3A1, CENPL, IVNS1ABP, NRGN, STAG1, SESTD1, SLC49A3, ZNF761, LPGAT1, CDH13, LMCD1, HELB, HMGCR, VPS41, PLEKHF2, MTSS1, LMNB1, ZNF48

Column: pcbi.1010761.s009.xlsx-Epi_GEMs-V1902
Genes (42): RCOR3, FAM13B, DMTF1, RPA1, MMP3, MEF2D, HNRNPLL, TTC12, ERCC5, CCDC126, SCAPER, MCAM, FAM43A, RBBP5, ETV2, ZNF879, MEX3C, CHCHD6, ATG14, ZNF761, TOPORS, FAM53B, MUCL1, BCDIN3D, MAP4K4, SEMA6A, CERK, UPK1B, VPS41, PABIR2, OXSR1, POLRMT, MOB1B, TPK1, TADA2B, MIGA1, SETDB1, ISG15, IL6, HSPBAP1, VPS33B, U2AF1

Column: pcbi.1010761.s009.xlsx-Epi_GEMs-V1903
Genes (43): FGD2, HSPA1A, RYBP, NREP, DNAJC16, STAU2, GSTA1, ZNF136, TLR4, BLTP3B, ZNF548, PARP8, EPHA1, FGFR1, MYC, NVL, CEP290, ZNF395, FNIP2, MIS18BP1, DHX57, REV3L, CSTA, POU2F1, CEP120, UVSSA, IST1, BRAF, ATM, ACVRL1, PPP2R5A, GNPAT, RGS2, FRMD4B, ZNF552, FHIP2A, NELL2, COL9A3, SEC24D, PRKRIP1, DHX38, TIPARP, PGAP1

Column: pcbi.1010761.s009.xlsx-Epi_GEMs-V1904
Genes (46): TMEM91, SNX10, UBR3, AKNA, FBXO44, GPC3, EML4, EID3, INO80D, BORCS5, ACADSB, DGKH, EEF1G, ZDHHC17, KCNJ2, ABCC10, CASP2, IL17RA, CC2D1A, ITGB8, MAVS, TMEM131L, ZMYND8, ANKS3, AP1AR, BDKRB2, DNAJC5, H2AX, DENND3, GK5, PHF2, RGS3, BLVRB, PLCG2, ELN, KIAA0232, FNIP2, GLYR1, MUC16, NUFIP2, CIPC, C3orf38, STK11, HMGB2, H2AC8, TIFA

Column: pcbi.1010761.s009.xlsx-Epi_GEMs-V1905
Genes (45): CXXC1, SEC24D, FMO4, ZNF468, XPO7, CIART, EXTL3, NINJ2, SIRPA, AP5Z1, PXYLP1, ID4, ZNF200, SESN1, PTAR1, TUBGCP2, ZMYM6, GPD2, LYST, TTC33, DNAJA4, WDR83, ZNF585B, FBLN7, SPHK2, PPP6R1, CPEB3, COG5, NPEPPS, PPP1R14A, ABHD17A, TBC1D10B, SETD2, PTX3, HPGD, RAD54L2, TCFL5, SLC38A9, TXNDC16, SLAMF9, EML2, ZMYND11, AKT2, ITCH, OGFRL1

Column: pcbi.1010761.s009.xlsx-Epi_GEMs-V1906
Genes (45): KMT2B, ASB2, CKLF, TSPOAP1, PUM2, NFAT5, USP53, LYST, ME2, MAP2K7, STAG3, LIPA, CENPF, ANGPTL2, ITGA4, KSR1, GNS, EXOC4, TAF8, OAS1, MTREX, ZNF577, DDX39B, SEPSECS, CRTC1, ARNT, DYNLL2, RBP7, SEC24A, CBX7, CBR4, RGS16, RAB3GAP1, ZBTB18, KIZ, LIMK1, CUL4A, PRR14L, ACOX1, NOMO1, TNFRSF9, RHOT1, CFB, MCPH1, STX1A

Column: pcbi.1010761.s009.xlsx-Epi_GEMs-V1907
Genes (47): MAGIX, FEM1A, MGLL, CDYL2, FKBP4, SUSD1, MFGE8, ELL, H6PD, DMXL1, FRAT1, PAPOLG, HAMP, ITGB4, ACTN1, C2orf68, SEC24C, CNEP1R1, GPATCH1, MMD, ZXDA, SDCBP2, DCAF15, BICD1, TRIM4, CEP250, TNFRSF25, TUBGCP6, NRG1, ARMCX5, NACC2, COA6, IL21R, NPEPL1, LRRC37B, IRAK4, IL4I1, OLR1, CISH, CDK19, TBL1X, TMPRSS11E, MRPL53, PRMT7, ACAA2, PRR12, CH25H

Column: pcbi.1010761.s009.xlsx-Epi_GEMs-V1908
Genes (48): PHTF1, COG1, CSF1, B4GALT5, HEG1, RPGR, SPIDR, RABGAP1, SLF2, KCNN4, MIOS, RNF14, MEST, TTC7A, ARHGEF2, CLDN7, IRAK1, APC, SCLT1, ZNF518A, IL33R, LYRM1, CARNMT1, ZDHHC6, MMAA, SNRK, TRIB1, USP51, SP140, ZNF236, RFX3, KMT5C, ANKRD49, WHRN, ATF1, ZNF324, LRIF1, TLR2, HIC2, TSPAN7, VCPIP1, FNDC3A, ASPHD2, KLHL2, SELENOP, SIN3A, PHACTR4, XPO4

Column: pcbi.1010761.s009.xlsx-Epi_GEMs-V1909
Genes (43): TCTA, TRMT1, POLR2J2, CAPN3, NBAS, MEPCE, ZNF263, MAP3K10, MTERF1, KDM1B, EED, CCDC184, LSM14B, ALG6, RMND5A, EMP2, DBT, MVD, ZNF467, TM4SF1, OGT, TMEM86B, HEXD, RECQL, KMT5B, EGLN1, MTMR1, EPM2AIP1, RNF44, CYB5R1, APPL1, COL1A2, USP38, ACSL4, ZNF155, CREBZF, VPS13B, CNFN, TUBA1B, XAB2, ERCC6L2, DENND3, TTC12

Column: pcbi.1010761.s009.xlsx-Epi_GEMs-V1910
Genes (44): DDX19A, DNAAF9, THAP2, ZKSCAN1, ZNF865, RNPC3, IL3RA, MTFP1, APOL1, RYBP, OXR1, ZNF91, WDFY3, SOCS1, XAB2, GALNT11, S1PR2, ANO9, S100A11, PPP1R35, APOLD1, TBCD, RIT1, MGP, TASOR2, C19orf47, ELK4, CDK10, CREB3L2, RBM47, ANK3, RABGAP1, GSR, CPSF7, RPS6KC1, C12orf76, ADAM19, SLC38A7, SP1, MFGE8, PPP1R21, MAP3K3, ALDH3A1, CITED2

Column: pcbi.1010761.s009.xlsx-Epi_GEMs-V1911
Genes (46): STRBP, ZNF384, CYP4V2, EMB, BRWD3, PRKCA, COL17A1, MCM7, AP1AR, CDKN1C, TSC1, SMG6, ANGPTL2, CTDP1, PCNX4, GNAO1, RNF130, GPC3, RDH13, CPA5, FKBP11, RFFL, WDR44, OXR1, GCNT1, SLC8B1, METTL4, ZNF83, CWC25, INTS1, EHF, ATF7IP, OTUD1, MCPH1, DMTF1, PCDH9, ARMCX5, ABCA2, POLR3A, MPZ, ATP11A, ZNF606, PDE12, PRPF3, NSMAF, FAM13B

Column: pcbi.1010761.s009.xlsx-Epi_GEMs-V1912
Genes (47): SH2B1, GZF1, MED29, DENND4A, ARL8B, TNRC18, ZBED2, C2orf69, UBE2Q1, STX3, ZNHIT6, TYK2, GM2A, BMPR2, WNT10A, ZNF654, BRD1, DKK3, DHX57, ALKBH6, VAMP1, RBM47, NPPC, IRAG1, CCR2, DYNLT2, ZNF644, ZNF121, RPRD1A, FGR, TNK2, SGK3, SMIM22, CMTR1, INPP5B, ETNK1, CREBZF, CD83, ENG, CDK5RAP1, ACYP2, FUT4, SSX2IP, SEL1L, TNFRSF9, ZNF879, FRMD4A

Column: pcbi.1010761.s009.xlsx-Epi_GEMs-V1913
Genes (48): ZNG1B, MAST4, IL9R, DIP2B, ANK3, CCDC28A, LRRC8D, RNF220, ZRANB1, RANBP10, ACAA2, CCL5, LAYN, MMP17, IER3, OPA1, BCAS3, CACNA2D3, NELL2, ATXN7L3B, RBMXL1, SLC9A8, FAM169A, KLHL24, FAM174B, NPL, ENG, XRRA1, C12orf76, CHML, ABHD2, STX12, ERMP1, SPHK2, RHOB, CKLF, KRABD5, ZNF507, DDX19A, FBXW4, GAPVD1, PUM2, PPP1R9B, SENP1, UMAD1, SFR1, EAF1, COG8

Column: pcbi.1010761.s009.xlsx-Epi_GEMs-V1914
Genes (48): ACSF3, WDR7, RGS4, CD247, GJB2, GNPAT, FKBP15, RANBP9, CSTF2T, ZNF592, GABPA, FAM24B, THAP1, ZFP14, TBC1D5, HYCC1, ZMYM3, PTGES, RBL1, FOSB, INSR, PDGFRL, ARMC5, TULP4, ZNF324, ZNF813, PURB, EPB41, NKAPD1, KRT14, ARMC2, ZFP30, COL12A1, APOL2, LYSMD3, PRH1, TMEM192, FADS3, ENTPD4, BBS2, ARMC8, ZNF684, MICAL2, ZDHHC20, AGK, HOXB4, SPRR3, TATDN2

Column: pcbi.1010761.s009.xlsx-Epi_GEMs-V1915
Genes (47): STAT5B, POLR2M, LRRC8D, FBXO33, ACOX1, FAM217B, ZNF347, LY96, TLE3, FMR1, CLCN6, TFDP2, CPEB4, ZNF266, RMND5A, ZNF200, PIGG, PPP1R9B, ZNF699, DAGLB, JARID2, OTUD3, HCFC2, COG3, ZNF721, IPO8, KRABD5, ZNF773, TRPM2, TRAPPC8, RELL2, EIF5A2, IST1, NCK2, VPS13C, ZEB2, DSG3, MOSPD2, ELK4, CCDC88A, GTPBP10, IL12RB2, PTP4A3, NPW, ZCCHC3, PLXNA3, MKI67

Column: pcbi.1010761.s009.xlsx-Epi_GEMs-V1916
Genes (44): PDLIM5, NADSYN1, RHOQ, FAM8A1, MCPH1, NCOA7, CSAD, NRP1, HYCC1, SLC26A2, DAPK2, MICB, TSLIG2, TUBE1, KCNK6, IL18RAP, LIMK1, EREG, PGAP6, APOA1, TREM1, CCDC14, POC1B, PRPF18, HHEX, EXD3, H4C5, CLASP1, SEMA4A, RESF1, C12orf42, ATP6V1E2, LHFPL6, UBQLN2, NEK4, ISG20L2, FEM1B, MROH1, PRMT9, ZNF784, ZNF362, EMP1, ERRFI1, STK38L

Column: pcbi.1010761.s009.xlsx-Epi_GEMs-V1917
Genes (45): WBP2NL, LPGAT1, CMTR1, SLC39A9, LIMD1, TTF1, ARHGAP18, RB1, IFI27, ZNF600, CBX4, ZNF468, TCF7L2, NAPEPLD, ZNF44, CPA5, ZBTB22, ATXN3, PYROXD2, INO80D, MTO1, DPP4, FMO4, VWF, ZNF747, PLCG1, SYMPK, UBR1, BPGM, CHM, KLF5, UBR5, HASPIN, FASTKD5, GPX1, CAMTA2, CNOT10, TRUB1, ACAT1, DHX34, KAT8, PRR12, ZNF75A, SEMA4A, TRAF6

Column: pcbi.1010761.s009.xlsx-Epi_GEMs-V1918
Genes (47): LETMD1, GGA2, HERC1, CLASRP, PROK2, CHST15, SELENON, ZNF134, UBQLN2, RCAN1, ZNF397, CNOT6, ZNF248, U2AF1, MTO1, PTGES, CDC42EP3, MCM5, MAML2, MYL5, CCPG1, AP2B1, H4C8, ZNF350, ENGASE, BBIP1, ASF1A, CATSPER2, PTER, FAM13C, HPS3, ARSA, POGZ, ZNF296, OSBPL11, WBP2NL, ZBTB24, ARRDC3, BCOR, ZNF287, INPPL1, EPB41L3, ZCCHC3, LYPLAL1, ZNF384, TAF1C, KLC1

Column: pcbi.1010761.s009.xlsx-Epi_GEMs-V1919
Genes (46): ZRSR2, DENND3, TMTC1, SERPINB8, FURIN, DNAAF2, DHX37, BCAM, GOLGA8B, PMS1, ME2, EBLN2, OXR1, MAPDA, KANSL1, TMEM182, FAM117A, ZMYM3, BCOR, MACIR, EGLN1, SLFN11, LYST, HEXIM1, ZNF28, ZEB1, ARHGEF26, WDR83, POFUT2, FBXO33, WAPL, STRIP1, ERCC6L2, CD83, DHX57, PHF21A, UBE4B, TRAK2, TSPAN4, PPP1R12C, BRD10, SIRPA, MTERF1, EDN2, CCNA2, CNEP1R1

Column: pcbi.1010761.s009.xlsx-Epi_GEMs-V1920
Genes (44): TENT4A, RAB3D, PSMA6, YTHDF3, ATP13A3, ZCCHC8, OLFML2A, PSD4, SEC24C, HNRNPUL2, PHKG1, DUSP28, MYB, LMTK3, PDGFA, TRIM8, FABP5, CCP110, ERGIC1, GABPA, NOL9, SPINT2, RNF19B, RPGR, CDC42EP3, LYRM1, PGM2L1, PRRT3, CLU, SESN1, SMARCC2, MAP2K4, CARF, MTMR3, USP20, ODAD3, EFHC1, SH2B1, USF1, HIPK2, POLR3A, CDKN1C, TMPRSS2, TNFRSF21

Column: pcbi.1010761.s009.xlsx-Epi_GEMs-V1921
Genes (45): TBK1, MAPDA, ZNG1B, CLDN14, RAD17, CES4A, MTUS1, APOL2, EFNA5, MCM3, EHMT2, MDM2, DYRK2, FBLN5, DBT, SKIC3, ATP11B, WDFY2, PCGF3, RNF146, MVB12B, B3GNT2, POLL, FBXW11, SAA2, TIMP1, PATZ1, NEU3, ALDH5A1, PEX26, TRIM4, ETV3, C1orf54, RAB3GAP2, TNNT1, CACNA1A, C3orf38, TYW5, PLEKHA2, DCTN4, BLVRB, ZNF646, ARMCX4, BEX4, PCNX1

Column: pcbi.1010761.s009.xlsx-Epi_GEMs-V1922
Genes (47): SNRK, ZRANB1, DUSP22, HCFC1, SPATA20, PRKAA1, FBXL20, ICA1, ZCCHC8, FAAP100, GMEB1, CIDEB, NGDN, NSUN6, QSOX1, TTC39B, FIG4, PABPC3, RUFY1, ADAMTS4, IL10RA, C5AR1, REC8, PDLIM4, CEPT1, TBC1D31, NPL, SMOX, DENND1B, ZC3H12D, AP3M1, KLHL2, GRIPAP1, PALM, RBM15, DISC1, ZNF708, LPCAT1, NKD2, TCF4, PNPLA2, BRD9, ATR, ZNF600, PIK3R3, ZCCHC7, CXCL3

Column: pcbi.1010761.s009.xlsx-Epi_GEMs-V1923
Genes (42): GGA3, UBE2W, AKAP12, PRPF3, ACTN1, PYGL, MMS22L, HEXD, PGBD2, RRM2B, BACH1, ING5, PKIG, ARHGEF7, AP5B1, ZCCHC2, ZNF577, ZDHHC17, ZNF143, ZBTB14, ALKBH6, RDH10, C2CD5, ZNF566, PANK4, PRPF39, EIF2AK3, SPG11, ZNF644, PRELP, ZNF181, TRIM13, ETV2, GPAT4, GAK, TENT5C, AKAP8, NCKAP5L, RRN3, RALGPS2, ACOT7, NPC1

Column: pcbi.1010761.s009.xlsx-Epi_GEMs-V1924
Genes (46): P4HA2, EZH1, FCSK, DYNC2I1, UXS1, SAMD1, MALT1, CRCT1, ANKRD28, EMSY, TAPT1, SEMA6B, PPIP5K2, FAM228B, SLX4, MED16, DCN, SCYL2, UIMC1, CCN5, DES, MOAP1, PAFAH2, WDSUB1, CDC42EP3, ZNF143, DENND2C, ENDOV, BRF1, WDR89, IL10, NPIPB5, DHX8, FAM219B, B3GNT7, MZF1, BCL2, IKZF5, SLC35E2B, SAA2, IL13RA1, MED23, TRIM39, IGFBP3, AGO3, SPINT1

Column: pcbi.1010761.s009.xlsx-Epi_GEMs-V1925
Genes (43): IFITM1, ZNF569, MYSM1, MAP3K8, KMT2B, STXBP5, PDGFRB, TSPAN2, GDAP2, ELMO1, H1-4, RGS3, COQ10A, LDLRAP1, B3GAT2, RGS16, TSC1, SNX20, CST1, COG8, SLC38A9, WDR59, HYCC1, TNFSF15, SMIM22, VPS41, ARL8A, SOS2, EIF3C, KLC1, BRPF3, ACTR3B, VPS36, SPP1, C2orf69, ZNF419, SAMD4A, DPYSL2, SCAPER, TRIM5, MAU2, CXCL2, RAB4B

Column: pcbi.1010761.s009.xlsx-Epi_GEMs-V1926
Genes (48): CPNE8, HELB, DNAJC16, SLCO3A1, ARRDC2, XRN1, NUDCD3, ARMC7, TCTN3, ACTG2, CARNMT1, TRMT2B, OSGIN2, AP3M2, RALGAPB, ANKRD28, KDM4B, ITPRIP, LIG4, DEGS2, UNKL, BEX2, PPFIBP1, KSR1, SPATA13, GALNT10, ORAI2, CALML5, VCPIP1, HYCC2, CCDC191, OGT, UQCC5, RABGEF1, RNPC3, ESCO1, CCDC180, FBXO33, JUP, ARSB, VAV3, SRRT, TRRAP, ZC3H12D, MADD, AMPD2, SLC27A3, PLXND1

Column: pcbi.1010761.s009.xlsx-Epi_GEMs-V1927
Genes (48): ZNF480, TPD52, RNF216, L3MBTL3, METTL22, PLEKHM1, RASA1, ZNF141, NBPF15, ATP11A, SLC39A10, CHIC1, ZHX2, ZNF274, TIFA, PHACTR4, DMXL1, MMP11, LYRM9, SQLE, KDM3B, FGFBP1, CCDC32, GPATCH2L, GTPBP1, GFOD1, MRE11, BLOC1S6, LILRA5, UBR4, HSPH1, FMR1, IST1, KRT80, ERCC6, TRMT13, SUMO4, BRD3, ETV6, SPRY1, ATP2B4, ZNF669, BIRC5, PDK1, SNAP47, DGLUCY, CLNK, RC3H2

Column: pcbi.1010761.s009.xlsx-Epi_GEMs-V1928
Genes (42): ARAP2, KCTD7, KLHL17, FAM91A1, ERGIC1, ZNF217, PIBF1, ABCA7, SMG6, ZNF277, PBXIP1, KRT17, RBM26, HERC4, DHX30, SDC4, SYNJ2BP, MIIP, TMED8, SLC26A11, FCHSD2, MOAP1, GGA2, ZNF75A, UQCC5, RETREG3, TSPYL4, BTBD9, FBXL17, SLC9A9, AKAP7, SYNPO, ZNF385D, SFSWAP, LTC4S, PTCH1, LIG4, CDK19, HHEX, IGF2R, CRLF3, ZSWIM6

Column: pcbi.1010761.s009.xlsx-Epi_GEMs-V1929
Genes (48): RUFY2, PGBD2, MRPL38, ZCCHC2, SMARCA2, BAMBI, RNF141, SLC31A2, DGKH, FYRD1, BCDIN3D, FBXO42, NUP43, ZNF554, GTPBP10, VPS13A, RNF130, SOS2, RIMKLB, SNX30, NRAS, CDK13, SLC8B1, KCTD18, ASNSD1, IGFBP6, TRIM21, TRIM23, TLR6, DIP2A, TAB2, SLFN11, EDNRB, MAP2K4, ARFGEF1, MTMR6, PELI3, CDKN2A, APOOL, FOS, ZNF441, TRIM46, MINDY1, F2R, INTS4, ARHGAP29, MBD3, RHOQ

Column: pcbi.1010761.s009.xlsx-Epi_GEMs-V1930
Genes (42): NBN, PHF7, EML3, SEC16A, MFSD8, ZNG1E, OSBPL10, CLNK, TSC2, SESTD1, KIF22, FASTKD5, DENND1C, GALK2, DOCK9, HGSNAT, SNX20, RNASE1, MCTP1, CCDC71L, NGDN, MTMR6, ZFAT, LGALS3BP, VPS11, SH3BP2, IFIT2, SCYL3, LILRB3, CERK, SETDB2, SP4, YJU2B, TAMALIN, RAPGEF2, THUMPD1, RNFT1, OLFML2B, BMI1, TYK2, RNF41, ZNF7

Column: pcbi.1010761.s009.xlsx-Epi_GEMs-V1931
Genes (42): FCHSD1, S100A4, KRT17, SNCG, HTT, LILRA2, BDP1, IQCB1, PLEKHO2, SAP30, TLE3, GSTP1, DENND1A, IER5, ATP6V1E2, ZNF264, UBLCP1, CSTF2T, NAB1, C2orf69, PPP3CB, CCNT1, SDE2, LRRC8C, NOP9, ZNF507, IGFBP2, CD9, UBR3, BPGM, DNASE1, PIM2, LYAR, DNASE1L3, RCBTB1, CCDC88A, KLF11, TASOR, DHX37, TTLL4, RTP4, BCL6

Column: pcbi.1010761.s009.xlsx-Epi_GEMs-V1932
Genes (45): STXBP5, POU2F1, SEC16A, MBD2, APPL1, SYNC, WDR26, RETREG3, SLC2A4RG, PRR14, TMEM267, TPD52, ARHGAP11B, THUMPD1, FKBP15, PIK3CB, NSUN3, SGSM1, ECD, GPR15LG, CXCL16, HPS1, UVRAG, TRAF6, KIAA1328, AP2B1, HIPK1, NXPH4, TNNI2, FBLN2, CES4A, RBBP5, ATF7IP2, TOB2, KLF16, HASPIN, LRBA, RENBP, ZNF787, UBE2V1, TPRG1, ARRDC3, HOOK3, PXYLP1, MNT

Column: pcbi.1010761.s009.xlsx-Epi_GEMs-V1933
Genes (45): LHPP, ZDHHC7, TCF20, FCGR2A, ADPRH, TMEM167B, MDM4, SPATA2L, CRISPLD2, NBEAL2, PAN3, KLC1, CNBD2, ZNF615, SERPINB8, PUM1, HAGHL, ACSL1, UBR4, SFR1, ZNF586, KIAA0930, WDR83, METTL4, KLHL28, GKAP1, METTL15, ZNF2, PPP1R12B, MS4A1, DKK1, SEC24C, UBXN2B, FRAT1, NSUN3, LGALS8, SMG5, RECK, ZNF624, PNPT1, MED26, TRPM2, PDZD8, LPCAT2, FILIP1L

Column: pcbi.1010761.s009.xlsx-Epi_GEMs-V1934
Genes (49): CLSTN3, CTDP1, AGAP9, NOL4L, LBH, MAP1LC3B2, VSTM1, IRAK4, TRPM2, SAA2, SCYL2, STMN1, INSIG1, TM6SF1, THUMPD1, ELL2, E2F5, NUDT16, SUSD1, PAQR3, APOBEC3F, ADGRG5, PPFIBP1, TUBGCP5, FBXW4, TARS3, ZNF611, GMCL1, USP7, PDLIM3, ZNF703, OLR1, ST3GAL1, SLC35A3, TRIM5, CLCA4, BCLAF3, ZNF544, IGHMBP2, AP4E1, PLPP5, FAM8A1, BRD3, ANAPC1, EGLN1, FGF7, FZD10, VPS8, GLE1

Column: pcbi.1010761.s009.xlsx-Epi_GEMs-V1935
Genes (42): DNAJC27, S100A13, RAB5B, SEMA6A, ZNF776, SLC24A1, PMEPA1, WWTR1, ZNF568, NNMT, LRRC17, NISCH, ZNF544, MYLIP, FAM162B, METAP1D, TMEM62, KDM6A, SLF2, XPO7, ELP2, BTBD9, NIN, MALL, STAT5B, SGTB, ANKS3, MEF2D, SLC35E3, CACNA1A, LEF1, IGF1, LMBR1L, SEC24D, AP4E1, SLC39A10, AP5B1, CCDC174, GCA, CRY1, PAXIP1, ZRANB1

Column: pcbi.1010761.s009.xlsx-Epi_GEMs-V1936
Genes (46): KANK3, IL33R, FANCB, SPRR2E, HEATR5B, NFKBID, INTS4, CARNMT1, HIVEP2, ARHGAP1, SUZ12, RAB31, ABLIM1, ZBTB33, EXD3, SLC38A10, LSM14B, STK39, PRR14L, AP4S1, EPC2, USF3, SHLD1, C6orf136, ID2, ATOSA, SDR42E2, PTN, ATP1B1, SEC24A, HEXD, RETREG1, ASB8, ZNF274, AP1G2, NR5A2, TK1, ITCH, ZNF431, ABCA7, FRMD4A, MMD, TLR10, TAF1, AGFG2, PARP8

Column: pcbi.1010761.s009.xlsx-Epi_GEMs-V1937
Genes (42): ATG2B, SESN2, NEU3, COQ7, PYGO2, MDM4, S100A14, CXXC1, RIPK2, EGLN1, EGR3, TNIK, DNHD1, ZYG11B, FLVCR1, FAM53B, ANKRD22, XPO7, IKZF5, GATAD2B, UBE4A, VPS54, CHD1L, SOCS2, DUS2, SLC38A9, SDR39U1, PARP4, DNAJA4, ZNF564, WHAMM, KLHDC4, SMG6, CXCL14, ZNF91, LAT2, ZNF26, NECAP1, BDP1, SECTM1, GADD45G, SETD1B

Column: pcbi.1010761.s009.xlsx-Epi_GEMs-V1938
Genes (43): CD24, DNAJC27, BNIP3L, ELAPOR1, NIBAN2, SCRN2, RGS14, DYNLL2, CLEC4G, RUFY2, PPIP5K2, ZC3H7A, YTHDC2, MFHAS1, GPR68, POFUT4, MCM5, ZNF638, YBEY, TFE3, CD200R1, CALCRL, CCL8, TNRC18, SLC38A9, MIOS, ITFG2, CHST15, MAN2C1, ARHGAP24, ZNG1E, HIPK2, CERK, JAG2, RPRD1A, MROH1, BKGD, PATL1, EPHB6, SLC7A11, TRIM59, MUC1, TMEM191C

Column: pcbi.1010761.s009.xlsx-Epi_GEMs-V1939
Genes (43): PANK2, PDK3, NCK2, TRIM41, RNF157, GBA2, EMCN, JAM2, MAPK11, HEY1, RIGI, TBC1D24, ATG13, DNAJB1, SOCS5, TYW1B, TBC1D31, PABIR2, BEX2, ZNF562, ZBED4, TUBA1B, NECAP1, ZBP1, KCNE1, ARMC8, TRAPPC8, PARP8, PI4KB, AMDHD2, WDR89, CAVIN1, SF3B3, USP9Y, NFKBID, NPRL2, EXOC6, H3C10, PTGS2, RAP1GAP2, AEBP1, SH2D3A, RCBTB2

Column: pcbi.1010761.s009.xlsx-Epi_GEMs-V1940
Genes (42): BANK1, NCAM1, JADE2, MYSM1, P2RY11, PLCG1, S100A2, ASB2, NPEPPS, HIP1R, TC2N, YY1AP1, TRAFD1, SLC16A11, RASSF6, NAIP, MAP3K10, SMKR1, KRT6C, NACA2, NR4A3, DSTYK, PMS1, TSHZ3, XPO6, MPZL2, CXCL14, ERMP1, PLEK, ADAMTS1, GFOD1, SNCA, SIN3A, KBTBD7, OAS3, SULT1A1, TLR1, KLF5, NKD2, DENND1B, STRIP1, KCTD20

Column: pcbi.1010761.s009.xlsx-Epi_GEMs-V1941
Genes (45): DCAF5, MTMR11, TMEM255B, PTCH1, FBRS, ITGB2, THRA, SMARCC2, SEC24D, EXOC4, ATG2A, FAM76B, KLHL6, SNAP47, RCN3, PDGFB, TLR1, ARRDC2, ACOX1, GOLGA8B, ERCC5, MT1X, WDR44, VPS33B, LYST, ENG, ZDHHC21, NEK7, SDR39U1, WRN, ID4, SHROOM4, GZF1, LETMD1, STMN3, APC, SPHK1, KIAA0930, H1-3, SLFN11, SGF29, FHL3, SF3B3, TTC33, GTF2H2C

Column: pcbi.1010761.s009.xlsx-Epi_GEMs-V1942
Genes (45): APBA2, NR2C1, LUM, PTPN9, SMYD4, HPSE, REC8, SLC30A1, TPD52, LYRM1, LENG1, NOCT, SLK, TBCCD1, EFEMP1, C9orf72, TTLL4, BATF3, TLR2, KIAA1143, UBA1, TRAPPC9, EXOC4, FICD, CATSPER1, PRDM15, ANKRD36, VPS39, HNRNPLL, NINL, CCND2, SIRT1, DBF4B, SHPRH, EHMT2, ARHGEF26, EDEM1, ZNF335, SPAST, PDLIM1, GARRE1, CCL2, RUNX2, ZNF92, NXPE3

Column: pcbi.1010761.s009.xlsx-Epi_GEMs-V1943
Genes (47): ZNF551, ARL4A, CALHM2, RNF170, TRRAP, CCDC126, GPAT4, FAM53C, IL36RN, CTBP1, KLRC4, FBXW11, CREBZF, TCP11L2, COL13A1, SLC7A11, BRCC3, SYNC, VPS54, AMPD3, PID1, FICD, SOCS7, TMEM255B, CHSY1, NT5C2, ZNF350, ZMYM6, CPAMD8, CYP2R1, GPHRB, CEPT1, PDPR, PEX26, TLR2, VPS13C, CEP250, HTRA3, DCTN4, ZNF786, DCP2, RFXAP, SLC60A2, MIIP, NCDN, ZBTB48, ANKAR

Column: pcbi.1010761.s009.xlsx-Epi_GEMs-V1944
Genes (46): TOM1, NFKBIA, ZNF708, PRKAG2, ZNF277, CDKAL1, SAMD1, RRM2B, PCMTD2, INAFM2, SHLD2, ERCC6L2, PRKCQ, AHI1, SDS, ATXN3, HOOK3, SLC25A20, MIGA1, PCID2, ABR, VEZF1, METTL3, A2M, SETDB1, TIGD1, TBK1, PARP8, GMPR, EP300, DAPP1, PPP2R5A, BEX3, P2RX7, HTT, PNPLA2, PIDD1, AARSD1, S1PR2, NPHP3, ZCCHC8, RAB21, TNPO3, SLC43A2, ANKRD17, BBS2

Column: pcbi.1010761.s009.xlsx-Epi_GEMs-V1945
Genes (44): CPSF2, BCL6, UIMC1, NPLOC4, SCIMP, EMP1, ENDOV, SH3YL1, JAK2, R3HDM2, ELK4, PRKAB2, MPZL3, SENP5, SAP25, ID2, SCN3B, CRY1, PCMTD2, DENND1B, PIK3C2A, ZNF317, RPS29, ODAPH, TRAK2, DDHD2, ZYG11B, ADPRM, ZNF765, UTY, DGCR8, SGSM1, MRE11, MSL1, MBD2, PIKFYVE, CPEB2, PPWD1, MAP1LC3B2, PPP2R5A, HERC6, TOR1AIP1, HSPB1, NKRF

Column: pcbi.1010761.s009.xlsx-Epi_GEMs-V1946
Genes (46): PRRX1, MRTFB, USE1, RRAGD, LY6G5C, RAD54L2, FIG4, TSPAN13, INAFM1, KAT6A, APOOL, SPEN, ATP5MGL, RRAS2, MPZL2, GNL3L, UBE2G2, GPHRB, TNKS2, STAM2, MSL2, BRD3, PHC2, TIGD7, FOXO1, ZNF766, FEM1B, NUP98, CRCP, TCEAL9, PIKFYVE, SPSB2, PBXIP1, ENO3, PIK3R1, COL15A1, HBB, TUBB4B, HEY1, EIF4E3, GPX1, VPS50, C1GALT1, GON4L, HAL, SOSTDC1

Column: pcbi.1010761.s009.xlsx-Epi_GEMs-V1947
Genes (48): TRAF1, MED29, SNAP47, HOXB4, S100A12, AZI2, DGLUCY, POU2F2, OAF, TCFL5, TBC1D10B, GK5, CHKB, CHD7, PTAR1, SLC35E2B, TPRN, TPPP3, TFCP2, LGMN, LARP4B, ZFAND2A, FBF1, TRUB1, PARP4, METTL16, DMAC2L, KIF22, FIG4, SSBP3, PLEKHB1, PRR5L, NOMO1, SLFN13, RHBDD1, ZNF808, AP3S2, UBE4A, CSAD, DAGLB, MBOAT1, FEM1B, FAM111A, SNAPC4, PRR5, ALG11, RANBP6, ANO6

Column: pcbi.1010761.s009.xlsx-Epi_GEMs-V1948
Genes (45): ZNF548, MIDN, IRAK4, UBE2C, TAB2, RNF38, HSF4, PRMT2IP, EAF2, PITX1, MT1E, TUBGCP2, SPTLC2, CTBS, CPSF2, STEAP1, POC1B, SNTB1, TFEB, MAPDA, PTAFR, KCNMA1, TAGAP, CPEB4, TOM1, ZNF841, ATAD2B, C2orf76, ANKRD13A, SCAF8, TP53I11, ZNF587, ANKH, ZNF688, R3HCC1L, HEMK1, CSGALNACT1, NPC1, XPO4, CARS2, PCYT1A, GPR68, COX7A1, EREG, JUN

Column: pcbi.1010761.s009.xlsx-Epi_GEMs-V1949
Genes (47): PPWD1, NFIB, RYBP, TMEM176A, TRAPPC14, RBP1, POC5, RAD17, USP24, OTUD1, SGSM3, CNOT8, WDR7, KRT16, ACER3, STRN3, CTBP2, PUS7L, MED1, KPNA5, RAB13, SOD3, PRAM1, CPA3, ZDHHC20, ZNF510, PRICKLE4, THAP1, TRMT2B, POMT1, ZNF280D, TSC22D1, TTC38, COL6A3, UNK, RNF38, ZNF292, IL17RA, ZC3H10, MTRFR, METTL15, KRABD5, ZNF587, MAN2C1, ZNF784, C19orf38, AGFG1

Column: pcbi.1010761.s009.xlsx-Epi_GEMs-V1950
Genes (48): BLTP3A, DGCR8, AKT2, TRPM7, HHEX, VPS33B, DCTN4, ZBTB7B, ORAI2, TRPS1, APH1B, MRNIP, ASB1, MICAL2, VWA1, SULF1, KLHDC10, ATP8A1, CEP290, APOD, CPD, NBPF20, AKAP11, PDK3, ASNS, PRSS8, AP1S3, LRRC75A, SCG5, ZNF526, BCL2L1, RESF1, TC2N, BBS2, IL6R, ZFYVE16, LIMA1, PALMD, ATF7IP2, PSCA, ZCCHC7, TNFRSF9, SHLD2, ANKRD36B, PHF12, PPP3R1, ZNF699, MX1

Column: pcbi.1010761.s009.xlsx-Epi_GEMs-V1951
Genes (43): MTO1, INPP5B, GPAT4, ST6GAL1, CSGALNACT2, SERPINB5, SLC16A11, FHIP1B, FKRP, GLMN, RHOB, ANO6, ATOSA, VPS39, RENBP, PDPN, ATP8B4, CEP290, USF3, TNFAIP2, POLD4, LPCAT4, BLTP2, CMTR1, CCDC7, EDEM1, ZNF611, ZNF761, PURB, ZNF74, EPHX2, EFHC1, GDPD5, KIN, ZC3H7A, CRIP2, PHKB, ANKRD42, LETMD1, FHIP2B, KAT7, S100A8, UBN2

Column: pcbi.1010761.s009.xlsx-Epi_GEMs-V1952
Genes (49): RAB4B, DCTN4, KIAA1143, ZNF514, HDIP1, TET3, SYMPK, ZNF317, CYP24A1, SPAST, ZFYVE16, DDX51, SHROOM1, LRG1, SPATA2L, ZNF318, CYSRT1, CEP162, SERINC2, ZNF573, DIAPH2, ZNF266, RENBP, LYL1, CLASP1, PCIF1, TMEM164, FHIP1B, CSKMT, NPRL3, WDR37, RFNG, C6orf136, ARID1B, ZNF217, SLC43A2, RANGRF, NSF, C9orf72, SLC7A7, MCAM, OSBPL10, DOT1L, ITPRIP, AOC1, MAL, BRD3, ABCA4, ITGAE

Column: pcbi.1010761.s009.xlsx-Epi_GEMs-V1953
Genes (47): PREPL, SLC16A6, SP2, TSPAN2, OVOL1, INPP4A, OTUD7B, HEXD, ZNF500, CDKN1C, DIS3L2, CENATAC, TDRD9, ALPL, ATXN7L3B, SH2B3, CRYZL1, SETX, ATG13, ERCC6L2, H3-5, PLEKHA1, CBL, DDX51, NINL, AMY2B, FIBIN, ABHD18, FANCA, MAP3K8, SOS1, SLC25A20, ULK3, TIGD1, RAB3GAP2, CNNM2, TMEM120B, MYL9, CCDC91, ZDHHC18, ARL4C, ATG16L2, CSAD, IKZF5, MANBA, LRCH3, DCAF16
